Paper: PMC10703426
Gene lists read by software from the paper's tables and supplementary files (Rummagene). Names were converted to human gene symbols, whatever the organism studied; row order is not kept.

Column: Data_Sheet_1.docx-0-Human_Gene
Caption: room temperature, depending on the specific receptor, as established by manufacturer optimization protocols (see **Supplementary Table 1**)  Click here for additional data file
Genes (136): CXCR5, CCR2, VIPR2, PTGER3, MC5R, P2RY1, PROKR2, GRPR, LTB4R, HRH4, VIPR1, F2RL3, CXCR3, DRD3, FSHR, HCRTR2, HTR1E, PTGFR, SCTR, MRGPRX1, HRH1, BDKRB1, HTR1F, P2RY4, NMBR, ACKR3, NPBWR1, CCR1, TBXA2R, ADORA3, TACR2, AVPR1A, OXTR, GCGR, TRHR, TACR1, AGTR1, CCR4, PTGIR, P2RY6, GLP1R, P2RY2, AVPR1B, MLNR, CXCR2, NPFFR1, CCKBR, TACR3, GPR119, PRLHR, DRD1, LHCGR, CCR3, OPRK1, HTR2A, NTSR1, CRHR1, BRS3, PTGER4, NPBWR2, ADRB2, CCKAR, DRD4, ADRA1B, GIPR, FFAR1, PTGER2, ADRA2B, RXFP3, SSTR1, CHRM4, PTAFR, MCHR1, SSTR3, HTR5A, KISS1R, HCRTR1, CALCR, CHRM2, CMKLR1, OPRL1, ADCYAP1R1, MCHR2, F2RL1, ADRA2A, DRD5, OPRD1, ADRB1, SSTR5, MRGPRX2, GALR2, MTNR1A, EDNRB, GPR35, CXCR4, CRHR2, CHRM1, CNR1, HTR1A, BDKRB2, NPY2R, P2RY12, SSTR2, PROKR1, CCR10, AVPR2, MC4R, CCR8, OPRM1, CCR6, HRH2, CHRM3, GHSR, EDNRA, GLP2R, OXER1, C5AR1, MC3R, MC1R, CX3CR1, CNR2, CCR5, CCR9, NMUR1, NPY1R, ADRA2C, HRH3, F2R, CCR7, CHRM5, CXCR1, GALR1, FPR1, HTR1B, HTR2C, P2RY11
